Paper: PMC7280449
Source: Rummagene, which extracts columns of genes from supplementary tables. Genes are given as human symbols even where the study used another organism, and not in the table's order.

Column: Table_1.XLSX-a_distal_bile_duct_PDA-Gene_ID
Caption: G12V, and G12R were distributed in the resected pancreatic specimens (Table 1, Figure 2, **Supplementary Table 1**)  Click here for additional data file
Genes (10): ARID1A BRAF KRAS RBM10 RNF43 SF3B1 SMAD4 TGFBR1 TGFBR2 TP53

Column: Table_1.XLSX-b_peri_SMV_PDA-Gene_ID
Caption: G12V, and G12R were distributed in the resected pancreatic specimens (Table 1, Figure 2, **Supplementary Table 1**)  Click here for additional data file
Genes (9): ARID1A KRAS MAP2K4 RBM10 RNF43 SMAD4 TGFBR1 TGFBR2 TP53

Column: Table_1.XLSX-c_adipose_tissue_PDA-Gene_ID
Caption: G12V, and G12R were distributed in the resected pancreatic specimens (Table 1, Figure 2, **Supplementary Table 1**)  Click here for additional data file
Genes (10): ARID1A KRAS RBM10 RNF43 SF3B1 SMAD4 STK11 TGFBR1 TGFBR2 TP53

Column: Table_1.XLSX-d_duodenal_wall_PDA-Gene_ID
Caption: G12V, and G12R were distributed in the resected pancreatic specimens (Table 1, Figure 2, **Supplementary Table 1**)  Click here for additional data file
Genes (6): ARID1A RBM10 RNF43 SMAD4 TGFBR1 TP53

Column: Table_1.XLSX-e_MPD_in_Ph_LG_PanIN-Gene_ID; Table_1.XLSX-h_MPD_in_Ph_HG_PanIN-Gene_ID; Table_1.XLSX-i_MPD_in_Pb_LG_PanIN-Gene_ID; Table_1.XLSX-j_BD_in_Ph_LG_PanIN-Gene_ID; Table_1.XLSX-l_BD_in_Ph_LG_PanIN-Gene_ID; and 2 more
Caption: G12V, and G12R were distributed in the resected pancreatic specimens (Table 1, Figure 2, **Supplementary Table 1**)  Click here for additional data file
Genes (7): ARID1A KRAS RNF43 SF3B1 SMAD4 TGFBR1 TP53

Column: Table_1.XLSX-f_BD_in_Ph_LG_IPMN-Gene_ID
Caption: G12V, and G12R were distributed in the resected pancreatic specimens (Table 1, Figure 2, **Supplementary Table 1**)  Click here for additional data file
Genes (10): ARID1A GNAS KDM6A KRAS RBM10 RNF43 SF3B1 SMAD4 TGFBR1 TP53

Column: Table_1.XLSX-g_MPD_in_Ph_HG_PanIN-Gene_ID
Caption: G12V, and G12R were distributed in the resected pancreatic specimens (Table 1, Figure 2, **Supplementary Table 1**)  Click here for additional data file
Genes (9): ARID1A BRAF KRAS RBM10 RNF43 SF3B1 SMAD4 TGFBR1 TP53

Column: Table_1.XLSX-k_MPD_in_Ph_HG_PanIN-Gene_ID
Caption: G12V, and G12R were distributed in the resected pancreatic specimens (Table 1, Figure 2, **Supplementary Table 1**)  Click here for additional data file
Genes (8): ARID1A KRAS RBM10 RNF43 SF3B1 SMAD4 TGFBR1 TP53

Column: Table_1.XLSX-o_MPD_in_Ph_LG_PanIN-Gene_ID
Caption: G12V, and G12R were distributed in the resected pancreatic specimens (Table 1, Figure 2, **Supplementary Table 1**)  Click here for additional data file
Genes (8): ARID1A KDM6A KRAS RNF43 SF3B1 SMAD4 TGFBR1 TP53

Column: Table_1.XLSX-reference_normal_duodenum-Gene_ID
Caption: G12V, and G12R were distributed in the resected pancreatic specimens (Table 1, Figure 2, **Supplementary Table 1**)  Click here for additional data file
Genes (6): ARID1A RNF43 SF3B1 SMAD4 TGFBR1 TP53
